Paper: PMC7414858 (part 2 of 15)
Gene lists read by software from the paper's tables and supplementary files (Rummagene). Names were converted to human gene symbols, whatever the organism studied; row order is not kept.

Column: 41467_2020_17405_MOESM8_ESM.xlsx-BM22_DE_PlaqueMean_defvsctl-Unnamed_1
Caption: additional brain regions in the MSBB dataset, the superior temporal gyrus (BM22, Supplementary Data **5**)  Supplementary Data 5
Genes (2250): A2M, A2ML1, AAK1, ABCA1, ABCA10, ABCA2, ABCA8, ABCB1, ABCC12, ABCC2, ABCC6, ABCC8, ABHD2, ABI2, ABITRAM, ABLIM2, ABRA, ACAD11, ACAP1, ACOX2, ACSF2, ACTMAP, ACTR10, ACTR3B, ADAM11, ADAM19, ADAM23, ADAM32, ADAM33, ADAMTS1, ADAMTS15, ADAMTS2, ADAMTS7, ADAMTSL3, ADARB2, ADAT3, ADCY1, ADCY4, ADCY8, ADCYAP1, ADCYAP1R1, ADGRA3, ADGRB3, ADGRL2, ADRA1A, ADRA2B, ADRB2, AEBP1, AFAP1L1, AFF3, AGAP2, AGBL4, AGK, AHNAK, AIFM3, AJUBA, AK1, AK5, AKAP19, AKAP5, AKAP6, AKR7A2, AKT3, ALAD, ALDH5A1, ALG13, ALOX12B, ALS2, AMOT, AMOTL2, AMPH, ANAPC1, ANAPC16, ANG, ANGPT1, ANK2, ANK3, ANKFY1, ANKMY2, ANKRD17, ANKRD20A1, ANKRD23, ANKRD26, ANKRD30B, ANKRD40, ANKRD42, ANKS1B, ANLN, ANO2, ANO3, ANO6, ANTXR1, ANTXR2, ANXA9, AOX1, AP2B1, AP3B2, AP3M2, APLN, APLNR, APOBR, APOC1, APOL3, APOO, AQP1, AQP6, ARAP1, AREL1, ARF3, ARHGAP15, ARHGAP20, ARHGAP22, ARHGAP26, ARHGAP27, ARHGAP30, ARHGAP4, ARHGAP45, ARHGEF1, ARHGEF10L, ARHGEF37, ARHGEF40, ARHGEF6, ARHGEF9, ARID3B, ARK2C, ARL11, ARL6IP1, ARL6IP6, ARMC3, ARMCX4, ARMCX5, ARMCX6, ARMH4, ARPC5L, ARPP21, ARRDC4, ARSI, ASAH2, ASAH2B, ASAP1, ASIC2, ASNS, ASXL3, ATCAY, ATG16L2, ATG2B, ATL1, ATP11C, ATP2A3, ATP5F1B, ATP5IF1, ATP5PD, ATP6V0A1, ATP6V1A, ATP6V1B2, ATP6V1C1, ATP6V1D, ATP6V1E1, ATP6V1G2, ATP6V1H, ATP8A2, ATPAF1, ATR, ATRNL1, ATXN1, AVL9, AXIN1, B3GALT1, B3GNT8, BACE2, BACH1, BASP1, BATF2, BBS7, BCAM, BCAR1, BCAR3, BCAT1, BCL11A, BCL2L12, BCL6B, BCL7A, BCL7C, BDH2, BDNF, BDP1, BEND5, BEX2, BEX3, BEX5, BIN2, BIRC6, BIVM, BLOC1S1, BMAL2, BMERB1, BMP1, BMP2K, BMP7, BMPER, BNC2, BOK, BOLA3, BRAF, BRAT1, BRD7, BRME1, BSCL2, BSN, BST1, BST2, BTBD10, BTBD8, BTN3A1, BTN3A2, BTRC, BZW2, C10orf105, C14orf93, C15orf61, C17orf107, C17orf58, C1QL3, C1QTNF1, C1QTNF5, C1orf87, C21orf58, C2CD5, C2orf68, C2orf80, C3orf80, C4A, C4B, C5orf22, C5orf34, C6orf118, C7, C8orf58, CA2, CABP1, CACFD1, CACNA2D3, CACNA2D4, CACNB2, CACNG3, CADPS, CADPS2, CALY, CAMK1D, CAMK1G, CAMK2A, CAMKK2, CAP2, CAPG, CAPN2, CAPN3, CAPRIN2, CAPS, CARD10, CARD11, CARD6, CARD8, CARHSP1, CASC3, CASP10, CASP4, CASP7, CASQ2, CATSPERG, CAVIN1, CBS, CBX2, CC2D1B, CCDC102A, CCDC141, CCDC152, CCDC160, CCDC163, CCDC17, CCDC175, CCDC184, CCDC190, CCDC200, CCDC40, CCDC74B, CCDC80, CCDC9B, CCKBR, CCL5, CCN4, CCNB1IP1, CCNH, CCNT2, CCRL2, CCSAP, CCSER1, CCSER2, CD109, CD151, CD200, CD22, CD320, CD33, CD37, CD74, CD81, CD84, CD86, CD99, CDC40, CDC42EP2, CDC42EP4, CDC6, CDH1, CDH10, CDH12, CDH18, CDH20, CDH23, CDH7, CDH9, CDK14, CDK18, CDK2AP1, CDK5RAP1, CDKL5, CDKN2C, CDKN2D, CDS1, CDYL, CEBPA, CELF2, CELF4, CELF5, CENPB, CEP15, CEP295, CERS1, CFAP221, CFAP43, CFAP53, CFAP54, CFI, CFLAR, CGNL1, CGREF1, CHADL, CHCHD5, CHD5, CHDH, CHGB, CHL1, CHML, CHMP4B, CHN1, CHP1, CHRAC1, CHRM1, CHRM3, CHRM4, CHRNA5, CHRNB1, CHRNB2, CHST6, CIAPIN1, CIITA, CIMAP3, CIT, CKAP5, CKLF, CKMT1A, CKMT1B, CLASP1, CLCA4, CLDN15, CLEC17A, CLEC1A, CLEC2B, CLEC2D, CLEC2L, CLEC3B, CLEC7A, CLIC6, CLN3, CLN6, CLSTN3, CLTC, CLU, CLVS2, CMTM3, CMTM7, CNGA3, CNKSR2, CNKSR3, CNN2, CNNM3, CNPPD1, CNPY3, CNTLN, CNTN3, CNTNAP2, CNTNAP4, CNTNAP5, COG6, COL12A1, COL15A1, COL16A1, COL18A1, COL19A1, COL1A2, COL21A1, COL24A1, COL26A1, COL6A2, COL8A2, COL9A2, COLEC12, COMT, COP1, COPG1, COPZ2, COQ8B, CORO1B, COX10, COXFA4L2, CPAMD8, CPED1, CPLANE1, CPLX1, CPLX2, CPM, CPNE4, CPNE5, CPNE9, CPQ, CPXM2, CPZ, CR1, CRACDL, CRADD, CRB2, CREG2, CRH, CRMP1, CRTAP, CRYM, CS, CSF1, CSF2RA, CSF3R, CSK, CSMD1, CSMD3, CSNK2A1, CSNK2A2, CSRP1, CTDSP1, CTDSP2, CTSH, CTSS, CTSZ, CUEDC1, CWC22, CXCL12, CXCR4, CXCR6, CXXC1, CYB561A3, CYCS, CYFIP1, CYP20A1, CYP26B1, CYP27A1, CYP2E1, CYP2J2, CYP39A1, CYP4X1, CYREN, CYRIA, CYSRT1, CYTH1, CYTIP, DAAM2, DACH2, DAPP1, DCAF12, DCBLD1, DCC, DCHS2, DCN, DCT, DDAH2, DDHD1, DDI2, DDIT4L, DDR1, DDR2, DDX1, DDX10, DDX23, DDX24, DDX25, DDX39A, DENND2A, DENND2D, DENND5A, DENR, DGKA, DGKB, DGKD, DGKH, DGKI, DGUOK, DHRS11, DHRS9, DHX37, DHX57, DIO2, DIPK2B, DIRAS1, DIRAS2, DISC1, DLD, DLEC1, DLG2, DLG3, DLGAP1, DLGAP2, DMRTC1, DMXL2, DNAAF11, DNAH9, DNAI4, DNAJC17, DNAJC18, DNALI1, DNM1, DNM1L, DNM2, DNM3, DOC2A, DOCK1, DOCK2, DOCK3, DOCK8, DOK1, DOP1A, DPP6, DPYSL3, DPYSL5, DRAM1, DRC2, DRC5, DRC7, DRP2, DSCAM, DSP, DUS4L, DUSP1, DYNC1I1, DYNC1LI1, DYNC2I2, DZIP3, EAF1, EBF1, EBF4, ECD, ECHDC3, ECM2, ECPAS, EDA, EDEM1, EDEM2, EDRF1, EEF1AKMT3, EEF1D, EFCAB6, EFEMP2, EFHC2, EFHD1, EFR3B, EGFL8, EGFLAM, EGR3, EGR4, EHD1, EHD2, EID2, EID2B, EIF2S1, EIF4E, EIF4E2, EIF4G3, ELAPOR1, ELAVL2, ELAVL4, ELF1, ELL, ELMOD3, ELN, EMC10, EMILIN1, EML3, EML6, EMP3, ENAH, ENC1, ENGASE, ENO2, ENPP1, ENPP5, ENPP6, ENTPD2, EPB41L4B, EPCIP, EPHA4, EPHA8, EPHB4, EPOR, EPS8, ERAP1, ERBIN, ERC2, ERICH3, ERMAP, ESAM, ESRP2, ETV1, EVI2B, EXO5, EXOC6, EXT1, EYA2, EZR, F10, F2RL1, FAAH2, FAF1, FAM110D, FAM111A, FAM114A1, FAM153A, FAM162A, FAM162B, FAM163B, FAM181B, FAM222A, FAM81A, FANCB, FANCE, FAR2, FARP1, FARSB, FASTKD2, FAT3, FAT4, FBLN1, FBXL2, FBXO2, FBXO34, FBXW7, FCGRT, FCHO1, FERRY3, FES, FEZF2, FGD3, FGF1, FGF12, FGF14, FGL2, FGR, FHL2, FIBCD1, FIG4, FKBP11, FKBP1B, FKBP3, FLI1, FLII, FLNB, FLNC, FLT3LG, FLT4, FMN1, FMO2, FOCAD, FOXC1, FOXJ1, FOXJ3, FOXO3, FOXP1, FRAT2, FRZB, FSTL4, FUNDC1, FXYD5, FXYD7, FYCO1, FYRD1, FZD1, FZD2, G0S2, G3BP2, GAB1, GAB3, GABARAPL1, GABBR2, GABRA1, GABRA2, GABRA6, GABRB1, GABRB3, GABRG2, GABRG3, GAD1, GAL3ST4, GALM, GALNS, GALNT15, GALNT17, GALNT9, GAP43, GAPT, GAPVD1, GAS7, GATA2, GATM, GBP4, GBP5, GCC2, GCK, GCNT4, GDA, GDAP1, GDF1, GDI1, GDPD2, GEM, GFAP, GFM1, GFRA2, GGA1, GGCT, GGNBP2, GIMAP4, GIMAP5, GIMAP6, GIPR, GJA1, GLB1L, GLB1L3, GLCCI1, GLP2R, GLS2, GLT1D1, GLTP, GMNC, GMPPA, GMPR, GNAI2, GNAQ, GNB5, GNG12, GOLIM4, GOSR1, GOT1, GPALPP1, GPAT2, GPATCH2, GPC2, GPHN, GPHRA, GPI, GPR108, GPR12, GPR141, GPR158, GPR17, GPR22, GPR62, GPRASP1, GPRASP2, GPRC5B, GPSM2, GPSM3, GPX8, GRAMD2B, GRHPR, GRIA2, GRIA3, GRIK2, GRIN2A, GRIN2B, GRIP1, GRM7, GRM8, GRN, GRPEL2, GSDMD, GSK3B, GSN, GSTA4, GSTP1, GTF2IRD1, GTF2IRD2, GTPBP1, GUCY1B1, GUF1, GYG2, GYPC, H1-3, H2AC11, H2AC12, H2AC7, H2AJ, H3C10, HABP4, HACE1, HACL1, HAPLN3, HARS1, HAUS4, HBP1, HCCS, HCN1, HCRTR2, HDAC1, HDAC7, HDGF, HDIP1, HEATR1, HEATR5A, HEATR5B, HECTD2, HECW1, HECW2, HEG1, HELZ2, HERC1, HEXD, HIGD1B, HIP1, HIP1R, HIVEP2, HK1, HLA-C, HLA-DMA, HLA-DMB, HLA-DOA, HLA-DPA1, HLA-DPB1, HLA-DQA1, HLA-DQB1, HLA-DRA, HLA-DRB1, HLA-DRB5, HLX, HMBOX1, HMCES, HMCN1, HMG20A, HMG20B, HNRNPF, HOGA1, HOMER1, HOMER3, HOPX, HPCA, HPN, HPRT1, HPSE2, HRH2, HRK, HS1BP3, HS3ST2, HS6ST3, HSD17B14, HSPA2, HSPB2, HSPB3, HSPB7, HSPB8, HTR2A, HTR3B, HTR4, HTR5A, HTT, HUNK, HVCN1, HYCC2, HYI, IARS1, ICA1, ICA1L, ICAM5, ID3, ID4, IFI27, IFI27L2, IFI35, IFIH1, IFT140, IGF2, IGFBP5, IGSF1, IKBKB, IKZF1, IL10RA, IL12RB2, IL13RA1, IL15, IL18, IL18BP, IL1RAP, IL1RAPL2, IL32, IL36R, IL3RA, ILK, IMMT, INHBB, INMT, INPP5D, INPPL1, IPCEF1, IPO5, IQCB1, IQGAP3, IRAG2, IRF2, IRF5, IRGQ, IRS4, ISCU, ISG20, ISYNA1, ITGA10, ITGAL, ITGAX, ITGB1, ITGB2, ITGB5, ITGB7, ITGB8, ITIH2, ITIH5, ITPKB, ITPR3, ITPRID2, JADE3, JAKMIP1, JAM2, JOSD2, JPT1, KALRN, KANK1, KANK2, KANK4, KAT5, KCNAB1, KCNAB2, KCNB1, KCNB2, KCND3, KCNE3, KCNF1, KCNH1, KCNIP4, KCNJ2, KCNJ4, KCNJ5, KCNJ8, KCNMA1, KCNN2, KCNQ1, KCNQ3, KCNQ5, KCNS1, KCNS2, KCNT2, KCNV1, KCTD1, KCTD11, KDM1A, KDM5B, KEAP1, KHDRBS3, KHNYN, KIAA0513, KIAA0753, KIAA0825, KIAA1191, KIAA1549L, KIAA1614, KIAA1755, KIAA1958, KIF13A, KIF1C, KIF26A, KIF3A, KIF6, KIFAP3, KIFBP, KLC1, KLF4, KLHDC10, KLHDC8B, KLHL13, KLHL5, KLHL6, KMO, KMT5C, KPNA1, KPNA2, KRCC1, KRT8, LAMA4, LAMB2, LAMP1, LARP1B, LARP4B, LATS2, LCAT, LCLAT1, LCN12, LDB2, LDHA, LDLRAP1, LEF1, LEO1, LETMD1, LGALS3BP, LGALS8, LGALS9, LGR6, LHPP, LIG1, LILRA2, LILRA4, LILRB4, LIN7A, LLGL1, LMNTD1, LMNTD2, LMO7, LONRF2, LOXL3, LPAR4, LPCAT2, LRATD1, LRATD2, LRFN5, LRP10, LRP12, LRP5, LRRC49, LRRC53, LRRC61, LRRC7, LRRC73, LRRC8B, LRRFIP1, LRRIQ1, LRRK1, LRRK2, LRRTM4, LSP1, LSR, LTBP1, LTBP2, LTBP3, LTBR, LTC4S, LTF, LUM, LYL1, LYRM4, LZTS1, LZTS2, MACROD1, MAF, MAL2, MAML2, MAN1A2, MAN2A1, MAN2B1, MAP10, MAP1LC3A, MAP1LC3B, MAP2K5, MAP2K7, MAP3K1, MAP3K11, MAP3K13, MAP3K14, MAP3K19, MAP3K20, MAP3K3, MAP3K9, MAP7, MAP7D2, MAPK10, MAPK11, MAPK14, MAPK8IP2, MAPK9, MAPKAPK3, MAPRE3, MARCHF4, MARCHF8, MARK1, MAS1, MASP1, MAST3, MATN2, MAU2, MBD5, MBOAT1, MCF2L2, MCHR2, MCM3, MCM5, MCM7, MCTP1, MCTS1, MDGA1, MDGA2, MDH1, ME3, MEAF6, MECOM, MECR, MED11, MED12, MED12L, MED25, MED4, MED6, MEF2C, MEGF6, MEIS3, METRN, METTL24, METTL25B, METTL6, MFAP4, MFNG, MFRP, MFSD2A, MGAT1, MICAL2, MICALL1, MICALL2, MID1IP1, MINDY1, MITF, MLIP, MLLT11, MMP14, MMP2, MNAT1, MOB3C, MOCS1, MOV10, MOXD1, MPHOSPH6, MPP7, MPPED1, MPPED2, MRC2, MRGPRF, MRPL35, MRPL39, MRPS30, MRTFB, MS4A14, MS4A7, MSC, MSR1, MSRA, MSRB3, MSX1, MTMR1, MTMR9, MTPAP, MTSS1, MTSS2, MTTP, MTX3, MUC15, MUS81, MUSK, MUTYH, MVB12A, MVB12B, MXD4, MYCBP2, MYCT1, MYH10, MYL3, MYO10, MYO15B, MYO1C, MYO1F, MYO9A, MYOM1, MYSM1, N4BP2L1, NACC2, NAE1, NAGK, NAGLU, NALCN, NAP1L2, NAP1L3, NAP1L5, NAPB, NAPG, NARS1, NAT16, NAV3, NBEA, NBEAL2, NCALD, NCF2, NCKAP5L, NCR3LG1, NCS1, NDEL1, NDNF, NDRG4, NDST3, NDUFA10, NDUFA12, NDUFA5, NDUFA9, NDUFAB1, NDUFAF1, NDUFAF5, NDUFAF7, NDUFS7, NECAP2, NECTIN2, NEDD4, NEDD4L, NEK10, NELL1, NELL2, NES, NETO1, NEU3, NEURL1, NEUROD6, NF1, NFATC2, NFATC4, NFKB1, NFKBID, NHEJ1, NHERF2, NHSL1, NIBAN2, NIPAL2, NIPSNAP3B, NKD1, NKIRAS1, NKX6-2, NLGN1, NLK, NME4, NMNAT2, NNT, NOL12, NOL4, NOLC1, NOTCH1, NOTCH4, NOVA1, NPC2, NPFF, NPFFR1, NPNT, NPTX2, NPTXR, NPY2R, NRCAM, NRDC, NRDE2, NREP, NRG3, NRG4, NRN1, NRSN1, NRSN2, NRXN1, NRXN3, NSF, NSUN3, NT5DC3, NTRK3, NUAK1, NUBP2, NUDT10, NUDT11, NUFIP1, NUMA1, NUP160, NUTM2F, NWD1, NWD2, NYNRIN, OAS1, OAS2, OCA2, OCLN, OGA, OGFRL1, OLA1, OLFM1, OLFM3, OLFML1, OLFML2A, OLFML3, OPA1, OPCML, OPN3, OPRM1, ORAI1, ORAI3, OSBP, OSBPL10, OSBPL6, OTOGL, OTOS, OTUD3, OTX1, OXR1, P2RX5, PABPC1L2A, PACRGL, PACSIN1, PACSIN3, PADI2, PAFAH1B1, PAFAH2, PAGR1, PAK1, PAK3, PAK4, PARD3B, PARM1, PARP10, PARP11, PARP12, PARP14, PARP4, PARVG, PBXIP1, PCBP4, PCDH18, PCDH8, PCLO, PCNX2, PCSK1, PCYOX1L, PDE10A, PDE3B, PDE4D, PDE6B, PDE8B, PDK3, PDLIM3, PDLIM5, PDP1, PDZD2, PEAR1, PEDS1-UBE2V1, PEG3, PELI2, PEPD, PET117, PEX11B, PEX11G, PFDN1, PFKM, PFN2, PGAM1, PGAM4, PGAP4, PGAP6, PGCKA1, PGF, PGGHG, PGLS, PGM5, PGPEP1, PGR, PHACTR1, PHF14, PHF2, PHF20L1, PHGDH, PHKG1, PHLDB3, PHLPP1, PHLPP2, PHYHD1, PHYHIP, PHYKPL, PI16, PIAS2, PID1, PIDD1, PIK3R1, PIK3R4, PIRT, PITPNM3, PJA2, PKN1, PKN3, PKNOX2, PLAT, PLBD1, PLCB1, PLCB3, PLCD3, PLCE1, PLCG2, PLCH1, PLD2, PLD4, PLEC, PLEKHA4, PLEKHA7, PLEKHB1, PLEKHF1, PLEKHG2, PLEKHG3, PLEKHG4, PLEKHH3, PLEKHM3, PLOD3, PLPP2, PLPPR5, PLSCR4, PLTP, PLXDC2, PLXNB1, PLXNB2, PLXNB3, PLXNC1, PLXND1, PMAIP1, PMF1, PMS2, PODN, POFUT1, POGLUT3, POLD1, POLD2, POLQ, POLR1G, POLR3A, POMT2, POU3F2, PPEF1, PPFIA2, PPFIBP2, PPHLN1, PPIC, PPIF, PPIL3, PPIP5K1, PPIP5K2, PPME1, PPP1CA, PPP1R12A, PPP1R13L, PPP1R14C, PPP1R18, PPP1R36, PPP2CA, PPP2R2B, PPP2R3B, PPP3CA, PPP4R1, PRAG1, PRAM1, PRC1, PRDM2, PRDX6, PRELP, PREP, PREPL, PREX1, PRF1, PRICKLE3, PRKAR1B, PRKCE, PRKCH, PRKDC, PRKX, PRLR, PRMT2, PRMT2IP, PRMT8, PROB1, PROCA1, PROCR, PRPF19, PRR29, PRRG3, PRRT2, PRRT4, PRRX1, PRX, PSD2, PSD3, PSD4, PSEN1, PSMB10, PSMB8, PSMB9, PSMD1, PSMD14, PSMD5, PSMD9, PSME3, PSPC1, PSTPIP1, PTAFR, PTBP1, PTER, PTGER4, PTGES, PTGR3, PTGS1, PTH2R, PTK2B, PTK7, PTMA, PTPN3, PTPN5, PTPN9, PTPRC, PTPRCAP, PTPRO, PTPRQ, PTPRR, PTRH2, PTTG1, PTTG1IP, PUM3, PWWP3B, PXDC1, PXN, PYCARD, PYGM, PYROXD2, QPRT, R3HDM1, R3HDM2, RAB15, RAB29, RAB32, RAB3A, RAB3C, RAB3GAP2, RAB40A, RAB6A, RAB9B, RABEP2, RABGAP1L, RABGEF1, RAD51AP2, RAD51B, RAI14, RALYL, RAMAC, RAMACL, RAMP1, RAMP3, RANBP9, RAP1GAP2, RAPGEF2, RAPGEF3, RAPGEF4, RARG, RARRES2, RASA2, RASAL2, RASAL3, RASD1, RASGRP1, RASGRP3, RASL11B, RASL12, RASSF1, RASSF3, RASSF9, RB1CC1, RBBP5, RBCK1, RBFOX1, RBFOX2, RBM24, RBM38, RBM47, RBMS2, RBPMS2, RCAN2, RCBTB2, REC8, REEP4, RELL1, RENBP, REPS1, RERGL, RFTN1, RFTN2, RFX2, RFX8, RFXANK, RGL2, RGL3, RGPD8, RGS3, RGS4, RGS7, RGS9, RGS9BP, RIC3, RIMBP2, RIMS1, RIMS2, RIN2, RIPOR3, RLIM, RMND1, RNASE4, RNASEH2C, RND2, RNF128, RNF135, RNF150, RNF166, RNF175, RNF224, RNF24, RNF34, RNF38, RNFT2, RNH1, RNMT, ROBO4, ROCK2, ROM1, RORB, ROS1, RP2, RPAP3, RPGRIP1L, RPH3A, RPP14, RPS19BP1, RPS28, RPS6KA1, RPS6KA6, RPS6KC1, RPS9, RRAGB, RRAS, RREB1, RTCA, RTKN2, RTN1, RTN3, RTN4IP1, RUFY1, RUFY3, RUNDC1, RUNDC3A, RUNDC3B, RUNX3, RXFP1, RYR2, S100A10, S100A4, S100A6, S100PBP, S1PR3, SALL1, SALL2, SAMD12, SAMD14, SAMD4A, SAMSN1, SARM1, SATB2, SATL1, SBNO1, SCAI, SCAMP2, SCARF1, SCFD1, SCG2, SCG3, SCG5, SCN2A, SCN8A, SCRIB, SDIM1, SEC11A, SEC22A, SEC24D, SEC61A2, SELENBP1, SELENOI, SELENOP, SEMA3C, SEMA4F, SENP5, SEPHS1, SERHL2, SERPINI1, SERTAD3, SERTM1, SFRP1, SFRP2, SFRP4, SFXN1, SGF29, SGIP1, SGSM1, SGTB, SH2D5, SH2D6, SH3BP2, SH3GL2, SHANK2, SHARPIN, SHC3, SHKBP1, SHOC2, SHROOM1, SIDT1, SIGIRR, SIGLEC1, SIGLEC11, SIGLEC8, SINHCAF, SIPA1, SIPA1L1, SIRPB2, SIRT2, SIRT5, SIRT7, SIX5, SKIC3, SLC12A4, SLC12A8, SLC15A3, SLC17A7, SLC19A1, SLC19A2, SLC19A3, SLC20A1, SLC20A2, SLC22A10, SLC22A25, SLC22A9, SLC23A1, SLC23A3, SLC25A1, SLC25A12, SLC25A18, SLC25A29, SLC25A3, SLC25A35, SLC27A1, SLC2A9, SLC30A3, SLC34A3, SLC35D4, SLC35F1, SLC35F3, SLC37A2, SLC37A3, SLC38A10, SLC38A3, SLC39A1, SLC39A8, SLC40A1, SLC43A3, SLC44A5, SLC45A3, SLC46A1, SLC4A10, SLC4A1AP, SLC4A2, SLC5A10, SLC6A12, SLC6A17, SLC6A7, SLC6A9, SLC7A7, SLC8A3, SLC8B1, SLC9A2, SLC9C2, SLCO3A1, SLCO4C1, SLFN11, SLFN12, SLFN13, SLIT1, SLITRK4, SMAD9, SMAP2, SMIM10, SMO, SMOX, SMS, SMYD3, SNAP25, SNAP91, SNCA, SNCB, SNTB1, SNTG1, SNX18, SOBP, SORCS1, SORCS3, SOWAHB, SOX10, SOX13, SOX21, SOX8, SP1, SP100, SPARC, SPARCL1, SPATA31H1, SPG21, SPIN1, SPIN3, SPINT1, SPN, SPNS1, SPRED2, SPRYD7, SRGAP1, SRGAP3, SRP68, SRPK3, SRPX, SRRM4, SRSF12, SSC5D, SSH3, SSNA1, SSPN, SST, ST3GAL4, ST6GAL2, ST6GALNAC3, ST6GALNAC5, ST8SIA3, ST8SIA5, STAMBPL1, STAT4, STAT5A, STAT5B, STAU2, STK10, STK33, STMN2, STON1, STON1-GTF2A1L, STRAP, STRBP, STX10, STX1A, STXBP1, STXBP5, STXBP5L, SUFU, SULT4A1, SUN2, SUPT16H, SUPT3H, SUPT7L, SUPV3L1, SUSD1, SUSD4, SV2B, SVOP, SWAP70, SYDE1, SYK, SYN1, SYN2, SYN3, SYNE2, SYNE3, SYNGR1, SYNGR2, SYNGR3, SYNJ1, SYP, SYS1, SYT1, SYT12, SYT14, SYT16, SYT5, SYT6, SYTL2, SYTL3, SZRD1, TAC1, TAF10, TAF4B, TAF5, TAF9, TAFA1, TAGLN2, TAGLN3, TAL1, TANC1, TASP1, TAX1BP1, TAX1BP3, TBC1D19, TBC1D24, TBC1D2B, TBC1D30, TBL1X, TBR1, TBX18, TBX2, TBX3, TBXAS1, TCEA3, TCEAL2, TCEAL5, TCERG1, TCERG1L, TCF12, TCF19, TCF3, TCN2, TCP11L1, TCP11L2, TDG, TDO2, TDRD6, TDRKH, TEAD2, TEKT1, TEKT2, TELO2, TEPSIN, TERF2, TERF2IP, TESPA1, TFAP4, TFCP2, TFEB, TFRC, TGFBR2, TGFBR3, TGFBR3L, TGIF1, TGIF2, TGM1, THBS2, THEMIS2, THOC7, THRB, THYN1, TIE1, TIMM23, TIMM23B, TIMP2, TINAG, TINAGL1, TIPRL, TJP2, TLK1, TLN1, TLN2, TLR5, TLR7, TMC6, TMC8, TMCO4, TMED1, TMEM102, TMEM109, TMEM119, TMEM121B, TMEM130, TMEM132B, TMEM132C, TMEM132D, TMEM140, TMEM150A, TMEM161B, TMEM178A, TMEM235, TMEM242, TMEM255A, TMEM51, TMEM64, TMEM74, TMEM98, TMOD2, TMOD3, TMX3, TNC, TNFAIP2, TNFRSF14, TNFSF10, TNPO3, TNS1, TNS2, TNS3, TOB2, TOM1L1, TOMM70, TOPBP1, TOR1AIP2, TOR4A, TOX, TP53I3, TP73, TPRA1, TPRN, TRAPPC11, TRAPPC6B, TREM2, TRHDE, TRIL, TRIM21, TRIM22, TRIM34, TRIM36, TRIM38, TRIM47, TRIM54, TRIM56, TRIM6-TRIM34, TRIM65, TRIM8, TRIM9, TRIOBP, TRIP10, TRIP6, TRMT11, TRMT6, TRNP1, TRPA1, TRPC5, TSC22D4, TSFM, TSPAN4, TSPAN6, TSPAN7, TSPO, TSPOAP1, TSPYL2, TSPYL5, TSSK3, TTBK2, TTC19, TTC23, TTC3, TTC31, TTC39B, TTC39C, TTC7A, TTC9, TUBB2A, TXN, TYROBP, UACA, UAP1L1, UBA7, UBE2E2, UBE2T, UBE2V1, UBE2V2, UBE3C, UBFD1, UBLCP1, UBP1, UBR3, UBXN1, UBXN8, UCHL1, UCHL3, UCKL1, UGP2, UHRF1, UNC13C, UNC5A, UNC5B, UNC5D, UNC79, UNC80, UNC93B1, UNKL, UQCC1, UQCC3, UQCRC2, USHBP1, USP43, UTP11, UTP18, UTP4, UTRN, VAMP5, VANGL1, VANGL2, VASH1, VASP, VAT1, VCAM1, VCAN, VCPIP1, VCPKMT, VDAC1, VDAC2, VDAC3, VEZF1, VEZT, VGF, VIP, VIPR1, VKORC1L1, VMAC, VNN1, VPS13A, VSNL1, VTA1, VTI1A, VWA1, VWA2, VWA3B, VWA5B2, VWC2, WDHD1, WDR20, WDR36, WDR37, WDR47, WDR49, WDR7, WDR75, WDR81, WDR90, WFS1, WIF1, WIPF3, WLS, WNK3, WNT10B, WNT4, WSB2, WWC3, WWOX, WWTR1, XKR6, XKR8, XRCC3, XRRA1, YARS1, YBX1, YES1, YTHDC2, YWHAB, YWHAG, YWHAZ, ZBED1, ZBTB12, ZBTB17, ZBTB20, ZBTB40, ZBTB47, ZBTB5, ZBTB7B, ZC3H10, ZC3H12B, ZC3H15, ZC3H8, ZCCHC24, ZCCHC7, ZDBF2, ZDHHC23, ZFAND4, ZFHX3, ZFP36L1, ZFP36L2, ZFP69B, ZFYVE9, ZHX3, ZIC1, ZIC2, ZIC4, ZMYND10, ZNF134, ZNF184, ZNF205, ZNF215, ZNF25, ZNF365, ZNF382, ZNF385A, ZNF385B, ZNF391, ZNF394, ZNF408, ZNF483, ZNF513, ZNF524, ZNF540, ZNF57, ZNF575, ZNF597, ZNF608, ZNF618, ZNF621, ZNF623, ZNF664, ZNF667, ZNF688, ZNF697, ZNF70, ZNF765, ZNF768, ZNF776, ZNF792, ZNF84, ZRANB3, ZSCAN2, ZSCAN29, ZW10
